Paper: PMC6193048
Gene lists read by software from the paper's tables and supplementary files (Rummagene). Names were converted to human gene symbols, whatever the organism studied; row order is not kept.

Column: 41419_2018_Article_1076.nxml--Patient
Caption: to the criteria established by the International League Against Epilepsy42. The average patient was **3**  Clinical characteristics of control patientsC1C2C3C4C5C6C7C8C9C10
Genes (8): C12orf57, C2, C3, C4A, C5, C6, C7, C9
